Source: Rummagene, which extracts columns of genes from supplementary tables. Genes are given as human symbols even where the study used another organism, and not in the table's order.

Genes (54): ABCC4, ACCSL, ACTN1, ANO6, ARHGAP6, ATP2A3, BEND2, CAVIN2, CLU, CTTN, DBN1, DNM3, ENTPD6, F13A1, FLNA, GFI1B, GMPR, GRAP2, GRHL1, INAFM2, ITGA2B, ITGB1, ITGB3, ITGB5, JAM3, KIF3C, LIMS1, LTBP1, MFAP3L, MPL, NPTN, NRGN, NT5C3A, PADI4, PCSK6, PCYOX1L, PDLIM1, PPBP, PRDX6, PRKAR2B, PTPRJ, SH3BGRL2, SLMAP, SPARC, SPX, SRPRA, TDRP, THBS1, TLN1, TMEM158, TREML1, VCL, VEPH1, ZNF185
Column: jitc-14-10-s007.xlsx-Sheet1-Unnamed_7

Paper: PMC13691792
